Paper: PMC4557110
Source: Rummagene, which extracts columns of genes from supplementary tables. Genes are given as human symbols even where the study used another organism, and not in the table's order.

Column: fphar-06-00184.nxml--Pro-inflammatory_cytokines
Genes (5): IFNA1, IL10, IL17A, IL4, TNF
